Paper: PMC12342286 (part 2 of 2)
Gene lists read by software from the paper's tables and supplementary files (Rummagene). Names were converted to human gene symbols, whatever the organism studied; row order is not kept.

Column: ppat.1013402.s007.xlsx-4-10_Spleen-PB1_Plasmablast_1-Gene
Genes (86): CLSPN, ATAD5, FCGR2B, MZB1, SPC24, CRELD2, NCAPG, SMC2, KIF11, ELL2, TXN, TNFRSF13B, TNFRSF17, MKI67, HSPA5, HSP90AB1, GTSE1, RRM2, TPX2, LMNB1, PPIB, KIF15, MCM7, POU2AF1, SEC11C, CCNB1, HMGB2, ZBP1, TEX9, PDIA4, SYVN1, VPREB1, PRDX4, DCK, HMMR, MIF, UBE2S, CENPF, TXNDC11, SDF2L1, RRBP1, MCM3, CHCHD10, PRDM1, DERL3, KIF22, TXNDC5, EAF2, IGLL1, TOP2A, H2AC25, MANF, H4C6, CENPE, ITGA6, NPM1, AURKB, PIM1, EDEM3, ODC1, IRF4, HMGB1, HSP90AA1, SIVA1, CSF2RB, DNMT1, CALR, SMC4, GOLGB1, TMPO, UHRF1, LMAN1, CDC20, CDK1, BIRC5, ANP32E, STMN1, KNL1, TUBB4B, ASPM, NME1, HSP90B1, XBP1, KIF20B, PRC1, FKBP11

Column: ppat.1013402.s007.xlsx-4-11_Spleen-PB2_Plasmablast2-Gene
Genes (64): SELENOM, ATOSA, MT1B, TNFRSF13B, EDEM3, RRBP1, TCF4, CTSH, ZBP1, NUCB2, FAS, XBP1, TXNDC5, RGCC, MEF2C, MANF, TXNDC11, PRDM1, MAL, TEX9, ELL2, TNFRSF17, CHCHD10, ISG20, HSPA5, PRDX4, KCNN2, DERL3, IFITM3, EPDR1, GOLGB1, LMAN1, ITGA6, CSF2RB, PPIB, SDF2L1, ANKRD12, MDP1, MAN1A1, CLPS, HSP90B1, BST2, STAMBPL1, TTN, PIM1, JCHAIN, FCGR2B, FKBP11, CRELD2, EAF2, CALR, POU2AF1, GLCCI1, IFI30, PARM1, IGLL1, BTG2, SPATS2L, MZB1, IRF4, SEC11C, PDIA4, PCMTD1, PMEPA1

Column: ppat.1013402.s007.xlsx-4-12_Spleen-PC_Plasma_cell-Gene
Genes (56): TNFRSF13B, PRDX4, SLAMF7, TGFBR3, TTN, NMB, SAT2, EDEM3, CHCHD10, SELENOM, SDF2L1, NUCB2, CSF2RB, TXNDC5, CHAC1, MT2A, MZB1, PRDM1, ELL2, EPDR1, HSD17B14, GLCCI1, MT1B, SEH1L, XBP1, TXNDC11, SEC11C, EMB, PDIA4, PCSK1N, EAF2, KCNN2, CNN3, CST6, DERL3, ELOVL4, ACOX2, MT1G, MYO6, FKBP11, GRAMD1C, TNFRSF17, PRSS27, PMEPA1, IRF4, CDKN2A, LMNA, LMAN1, PARM1, ZNRF3, JCHAIN, SPATS2L, ZMAT1, FAS, RRBP1, PCMTD1

Column: ppat.1013402.s007.xlsx-4-13_Spleen-M1_MΦ-Gene
Genes (90): TXNIP, CD14, TIMD4, GLUL, PYCARD, CD5L, S100A6, MAN1A1, ITM2C, APOE, HSPB1, NRN1, CPVL, BPI, NRP2, HEBP1, SAT1, CST3, AIF1, CCL8, FCGR3B, CD36, PPARG, QPRT, IL18, FABP5, LST1, SELENOP, SPATS2L, APBB1IP, EGFL7, LRP1, CD163, CD300H, TYROBP, SLAMF9, KIAA0319, ADA2, ID2, GUSB, NPL, SLC7A8, NPC2, LY86, FABP2, CD2AP, PLA2R1, VCAM1, GNPDA2, GRN, PPT1, B2M, ACSF2, MAN2B1, PSAP, FBP1, BLVRA, LGMN, C4BPA, BLVRB, CD68, MSR1, EPB41L3, FCGRT, FTH1, CD63, PIP4K2A, ABI3, C1QB, SLC3A2, FCGR1A, CTSZ, EPSTI1, SPIC, PDK4, HMOX1, RGS2, PLD3, CTSD, CD86, SLC11A1, RNASET2, C1QC, IFNGR2, CFP, FCER1G, HEXB, CTSS, SLC40A1, ITGB5

Column: ppat.1013402.s007.xlsx-4-14_Spleen-M2_MΦ-Gene
Genes (91): CFP, FABP2, CLEC4M, HMOX1, ITSN1, NEFH, AIF1, CCL8, S100A6, FYB1, NRN1, TYROBP, NPC2, FRMD4A, VAMP5, MFHAS1, C4BPA, C4BPB, TRIM47, HS3ST3B1, SPIC, EPSTI1, FCGRT, IL18, SAT1, IFNGR2, DOCK4, ADORA3, MAP6, FCGR3B, LRRC25, RNASET2, CTSA, LIPA, ROCK2, SELENOP, HCK, PEPD, RGS2, ATP6V0A2, PLXND1, C1QB, SIRPG, CDH1, BLVRA, CD86, SIGLEC1, NPL, BLVRB, VSIG4, ITM2C, C4B, MAN2B1, CD68, CD2AP, SASH1, OPTN, PLAT, CD300LF, B2M, PRXL2A, SLC40A1, CD5L, FTH1, APBB1IP, SPATS2L, DCBLD1, FCER1G, SLC11A1, CST3, LYN, MAN1A1, HSPB1, PPT1, CSRP1, CD14, CD63, CXCL10, GNPDA2, IFI6, PDGFRB, PDK4, GPBAR1, RETN, HEXB, LY86, LGMN, CTSS, HEBP1, ABI3, C1QC

Column: ppat.1013402.s007.xlsx-4-15_Spleen-Mono_Prog-Gene
Genes (89): S100A4, BIRC5, TIMP2, LMO2, HMGB2, FCN1, VIM, UHRF1, FLNA, RPLP1, RETN, S100A6, HSP90AB1, PGD, TREM1, MKI67, CLSPN, MPO, VMP1, F13A1, H2AC25, C15orf61, MCM3, TOP2A, YBX3, EMP3, ZFP36L2, KLF4, ACTG1, ENO1, NPM1, CD44, TPM4, RNASE6, PRDX5, NCAPG, ASPM, RGS18, VCAN, DEK, DPYSL2, THY1, SPC24, GPX1, RBP7, GGH, HMGB1, CENPF, DNMT1, TXN, LYZ, AHNAK, THBS1, FOS, AP1S2, S100P, MGST1, TNFSF13, MYOF, CCL23, CCDC88A, CCR2, ANXA1, SMC2, AP2A2, CENPE, LGALS1, UBE2S, MT1G, TMPO, RPS20, IRF2BP2, SMC4, KIF11, TMEM150B, PYCARD, S100A11, TKT, SPI1, STMN1, CAPG, TUBB4B, SERPINB10, ANXA5, DLGAP5, F5, LMNB1, SIVA1, PLBD1

Column: ppat.1013402.s007.xlsx-4-16_Spleen-CM_Classical_M-Gene
Genes (90): PYCARD, IRF2BP2, SIGLEC5, TREM1, GMFG, PRDX5, SERPINB10, S100A6, NCF2, LGALS3, ITGAM, ANXA1, GGH, SERPINA1, ACTG1, RGS18, MAPK13, ACSS1, TPM4, FCN1, VCAN, LST1, GPX1, CD44, CORO1A, PLBD1, LGALS1, THBS1, TIMP2, PSTPIP1, RNASE6, CXCR4, CCDC88A, S100A8, AP1S2, CAPG, LCN2, FGR, BAZ2B, ANXA5, BPI, TUT7, VSIR, SERPINB1, TMEM150B, FGL2, VMP1, ITGB2, FOLR2, CKAP4, SIRPG, S100P, HGF, HP, LYZ, CD14, TRAPPC5, TKT, CLEC4D, CCL23, SPI1, S100A11, ENO1, S100A4, CSTA, MGST1, ETS2, HMGB2, IL17RA, IGSF6, LMO2, HSPB1, AP2A2, FLNA, MMP8, EMP3, LYST, CXCL14, AHNAK, SERPINE2, SQOR, FOS, GRINA, S100A9, MYOF, VIM, TCIRG1, RFLNB, F5, PGD

Column: ppat.1013402.s007.xlsx-4-17_Spleen-IM_IntermediateM-Gene
Genes (88): SGMS1, TIMP2, PRDX5, VIM, RGS1, FGR, FCGR3B, MAL, SMPDL3A, HLA-DMB, FCER1G, CD14, IFI30, FCN1, DUSP1, THBS1, ETS2, TKT, ANXA1, ID2, NCF2, CCL23, SERPINA1, CCL8, ITGA4, CXCL14, LMO2, NR4A1, LYN, IGSF6, IFNGR2, F5, RETN, STING1, SPP1, EMP3, VMP1, METRNL, ALAS1, PLEKHO1, VCAN, AIF1, SAMHD1, S100A6, TLR8, MGST1, S100P, LGALS3, FTH1, LYZ, PYCARD, LRRC25, TMEM150B, S100A4, CTSS, CXCL10, NFKBIZ, FOS, ATP1B1, BPI, SOD2, NOTCH2, RGS2, GPX1, PECAM1, CD86, UPP1, LY86, SAMD9L, SAT1, CD74, IL1B, EPSTI1, FLNA, APOBEC3G, AHNAK, TYROBP, TNFSF13, FGL2, HSPB1, SNX10, PTPRC, ITGAL, ZFP36, RNASE6, SPI1, CD44, CAPG

Column: ppat.1013402.s007.xlsx-4-18_Spleen-DC1_Dendritic_C1-Gene
Genes (95): CD86, TGFB1, PLBD1, CLIC2, BASP1, PCLO, RAB7B, ID2, HMOX1, RGS10, SAT1, FOS, PPT1, LAP3, CTSS, DPYSL2, FTH1, FGD2, SHTN1, SGK1, CLNK, RAB11FIP1, BCL2A1, WDFY4, FGL2, CPVL, RAB38, EXOC6, ARHGAP18, CPNE8, DNASE1L3, ANXA5, CNRIP1, SEC11C, RPLP1, IFI30, B4GALT6, PRKAR1B, SH3BP1, SLC46A3, SLC2A8, FNIP2, PLEKHO1, LMO2, AIF1, CLDN1, LCP1, SERPINB6, BATF3, RGS2, PLAC8, HLA-DQA1, EPSTI1, BCL6, IRAK2, PIP4K2A, CSRP1, HLA-DRA, IRF8, RAB8B, CCDC88A, NME1, TRIM22, CCND1, PPP1R14A, RUBCNL, IFNGR1, PYCARD, CHCT1, ZNF385A, CLEC10A, TNF, ATP2B1, NAPSA, HLA-DMA, CD74, CST3, TIFAB, DOCK10, LRRK2, HLA-DOA, BTLA, RPS20, FLT3, CAPG, SLAMF7, SLCO4C1, TLR3, CTNNA1, HLA-DOB, ACTG1, MYCL, CD8A, SPI1, HLA-DMB

Column: ppat.1013402.s007.xlsx-4-19_Spleen-DC2_Dendritic_C2-Gene
Genes (96): CD40, SWAP70, PPIC, NFKBIA, ETV3, CYRIA, PPT1, NR4A3, DHX58, HMOX1, CD74, RASSF4, DNASE1L3, FLT3, FAS, DENND4A, PTGER4, ALAS1, MGST3, BCL2A1, DUSP2, LIMCH1, GADD45B, IFNGR2, CSRP1, ID2, RAB8B, CST3, MAP4K4, NFKBIZ, CLPS, SQSTM1, LGMN, DCBLD1, B2M, ARHGAP22, CLEC10A, FSCN1, RGS1, DUSP5, ZEB1, IFI30, TBC1D4, APOBEC3G, TXN, RUFY3, ISG20, TIFAB, ATP6V1A, BCL6, PECAM1, DHRS3, WNK1, CCNG2, PREX1, TNFAIP3, ACTG1, SERPINB1, PRKX, CXCL10, CCDC50, PDLIM4, EBI3, RPS20, IL18BP, LIMA1, FTH1, CNN3, DUSP1, RAB11FIP1, ATF3, BTG1, MARCKSL1, ZNF385A, TMEM154, CTSH, BASP1, RIGI, C19orf33, VIM, IL4I1, CDKN1A, BATF3, TRIO, LAMP3, LY75, ICOSLG, CD200, SAMSN1, MYCBP2, EPSTI1, MILR1, CD63, NAPSA, CCDC88A, GRK3

Column: ppat.1013402.s007.xlsx-5-1_BM-CD8_T_CD8_T_cell-Gene
Genes (82): PVRIG, CCL4, IL2RB, ID2, RAMP1, GZMB, RPLP1, SEH1L, ZFP36L2, GZMK, P2RY10, SPOCK2, SKAP1, PTGER4, IL7R, FYB1, ETS1, GZMA, NR4A2, DUSP2, CD8A, BST2, TXNIP, TSC22D3, CD247, RGS1, TNFAIP3, CD3G, LGALS1, CYTIP, SH2D1A, CISH, TIAM1, ITGA4, CD96, GATA3, PRF1, CD3D, APOL6, CCL5, CADPS2, RPS7, JUN, GBP6, ZBP1, KLRC1, SEPTIN6, TNFSF8, BTG2, KLRK1, CD3E, DUSP6, CD69, RPS12, CD5, STAT4, DAPL1, PTPRCAP, CD8B, FGL2, KLRD1, TOX, GNLY, BTG1, LTB, NKG7, STK17B, GZMH, JAML, PRKCH, TRAT1, ATP1B1, CD2, IL2RG, IL18, ZAP70, RPS23, PTPRC, CTSW, PLAAT3, RESF1, HSPA1B

Column: ppat.1013402.s007.xlsx-5-2_BM-ProB_Pro-B_cell-Gene
Genes (91): FCRL1, VPREB3, IMPDH1, IFT57, GCOM1, CD69, RAD21, TCF3, MMD, CD2AP, ITGA6, YBX3, PRKX, FAM107B, ERG, CD302, PSIP1, MACF1, STMN1, DCK, CAPSL, KDM5A, TRIO, PAXX, CD200, AKAP12, LIMD1, DEPP1, POU2AF1, N4BP3, HSP90AB1, UHRF1, GBP6, MGAT4B, CD79A, ZCCHC7, GRSF1, RUFY3, BLNK, SOX4, IGSF9, FBXO22, EPCAM, ACSS1, VPREB1, FCMR, CD24, THY1, CSRP1, MND1, TNFRSF21, RERE, CENPF, ITGA4, CD74, RGS10, MEF2C, SPTBN1, KDM5B, HMGB1, ARPP21, PYGM, SLC3A2, PNN, CEP164, GAB1, NPM1, LY75, ETS1, CD79B, ST6GAL1, UTRN, ID3, CXCR4, DKK1, SDC4, IGLL1, TCF4, INKA1, SDK1, FAM53B, JMJD1C, RPLP1, ICAM2, CD19, SEPTIN6, TOP2B, MYB, PDK1, SMARCA4, RASSF9

Column: ppat.1013402.s007.xlsx-5-3_BM-S_PreB_Small_Pre-B-Gene
Genes (91): CCNG2, BTK, TCF3, DOK3, EBF1, PLEKHA2, SEPTIN6, BCAS4, ITPR2, COL6A3, CD19, SDC4, CD81, PAXX, RAPGEFL1, TCF4, FCRL1, FCRLA, TFDP2, PNRC1, FAM107B, GAB1, KDM5A, FCMR, QRSL1, PNN, FBXO22, PRKX, TBC1D1, ERO1B, SOX4, VPREB3, MYB, GLCCI1, CD69, GRSF1, CD2AP, IRF4, BTG1, PTPRCAP, UPF3A, LTBP1, ANKRD11, ANKRD12, CD79A, TP53INP1, GADD45A, UTRN, BLNK, CTNNBL1, CD38, CAPSL, ARID4B, RERE, ARPP21, IGSF9, SMARCA4, IGLL1, LIMD1, EPCAM, MACF1, TAPT1, SYVN1, ACSS1, DENND4A, LHPP, ADAMTS7, SH2D6, CLEC2D, HCK, POU2AF1, MBD4, AKAP12, ULK2, CHD9, FAM53B, TNFRSF21, CXCR4, CECR2, CTSH, SPTBN1, VPREB1, TOP2B, JMJD1C, CD24, CD79B, GOLGB1, ZBTB18, GADD45B, ACP5, NIBAN3

Column: ppat.1013402.s007.xlsx-5-4_BM-L_PreB_Large_Pre-B-Gene
Genes (90): GRSF1, TFDP2, CLSPN, TUBB4B, EPCAM, BIRC5, CENPE, UHRF1, ANP32E, MIS18BP1, IGLL1, TOP2B, SGO1, SEPTIN6, MYB, FCRLA, TOP2A, BUB1B, CD2AP, MIF, KIF11, RAD21, NDC80, SIVA1, EAF2, PTPRCAP, SYNE2, STMN1, HMGB1, FAM107B, NCAPG, RRM2, KIF15, EBF1, PSIP1, TMPO, DNMT1, NPM1, CDK1, SMARCA4, SPC24, KIF22, DEK, NME2, ID3, TCF3, PAXX, LMNB1, DLGAP5, CDC20, ATAD5, CD79A, CDC25B, HMGB2, NUCKS1, AURKB, UBE2S, KIF23, VPREB3, H2AC25, MKI67, CENPF, CKAP2, CTSH, DCK, GTSE1, SOX4, CSRP1, HSP90AB1, SPTBN1, FBXO22, VPREB1, NSG1, POU2AF1, IRF4, TPX2, ASPM, SMC1A, HSP90AA1, KIF20B, CD24, KNL1, PYGM, MCM3, E2F2, CD79B, SMC4, BRCA2, SMC2, FAM53B

Column: ppat.1013402.s007.xlsx-5-5_BM-B-Gene
Genes (87): TRIM22, TCF4, L1TD1, HLA-DQA1, FAM3B, IRF8, MON1A, STK17B, NAA16, CD69, MS4A1, PTPRCAP, ACP5, MYCBP2, HLA-DRB1, BCAS4, FTH1, BANK1, EAF2, WDFY4, TMEM71, ARID4B, P2RY10, RPS7, INKA1, SMCHD1, BTLA, MEF2C, SMC6, ATM, ATP8A1, CARD11, CD74, CD79A, CD40, SWAP70, PLAC8, TEX9, HLA-DOA, RPLP1, ZCCHC7, CD22, BTG1, PLEKHA2, S1PR1, PNN, FCRLA, AP1B1, CD200, NXPH3, TSC22D3, C1orf54, ID3, CD19, SPOCK2, ICAM2, LTB, RESF1, HVCN1, RPS23, FCMR, LY86, FCRL5, VPREB3, BEND5, LMO2, RPS12, SLC4A7, IFI30, TXNIP, BCL11A, CD79B, MIS18BP1, IL2RG, SEH1L, NIBAN3, CHD9, FCRL1, IKZF3, IFITM3, JMJD1C, FUCA1, HLA-DMB, ADAM9, TMIGD2, RALGPS2, ETS1

Column: ppat.1013402.s007.xlsx-5-6_BM-MB1_Memory_B1-Gene
Genes (94): PLEKHA5, CXCR4, LYN, SMCHD1, FTH1, STK38, PLBD1, IL2RG, PTPRC, BATF, RPS12, CD81, MON1A, SLC4A7, MIS18BP1, TSC22D3, CLEC2B, TBX21, CD79A, SDC4, RPS23, C1QB, CTSA, SLAMF9, RALGPS2, MYCBP2, HLA-DMB, CAPG, WDFY4, TLR3, NAPSA, TCF4, P2RY10, HLA-DQA1, CHD9, APOL6, MS4A1, FAM3B, FOLR2, CD74, ATM, AP1B1, SYK, SEH1L, IFITM3, MBD4, FCRLA, FCGR2B, MEF2C, BTLA, LY86, BTK, SMC6, CD79B, TXNIP, FCRL3, FBP1, INKA1, JMJD1C, FUCA1, MALT1, IKZF3, CD40, MFHAS1, IRAG2, PECAM1, HLA-DOA, BANK1, LMO2, NDC80, ATP6V1G3, RPS7, C1orf54, BTG1, ID3, ACP5, POU2F2, FCRL5, HLA-DRB1, PLAC8, LGALS1, SWAP70, ICAM2, HHEX, BCAS4, CD22, SQSTM1, CD19, TRIM22, ADAM9, NAA16, ZCCHC7, PTPRCAP, CASTOR1

Column: ppat.1013402.s007.xlsx-5-7_BM-PB1_Plasmablast_1-Gene
Genes (82): TPX2, KIF20B, ELL2, HMGB1, PRDM1, HSP90AA1, PIM1, TNFRSF13B, TNFRSF17, EPDR1, PDIA6, FCGR2B, ANP32E, STMN1, RPS23, TCF4, NME2, ISG20, PRDX4, MS4A1, RRBP1, HSPA5, NME1, ICAM2, DNMT1, EAF2, DERL3, DUSP5, UBE2S, IRF4, AQP3, AURKB, JCHAIN, ASPM, HSP90AB1, CALR, CHCHD10, SPC24, SDF2L1, KCNN2, TUBB4B, SIVA1, MIF, SEC11C, RPLP1, TEX9, RPS20, IFITM3, LMAN1, CSF2RB, KIF22, SPATS2, TOP2A, HSP90B1, TXNDC5, CLSPN, MZB1, NUCKS1, CXCR3, FKBP11, MANF, SOD1, H2AC25, MKI67, FAS, NPM1, GLO1, RPS12, POU2AF1, ZBP1, C1QBP, BIRC5, CENPE, SMC4, PRG2, CENPF, NCAPG, CCR10, CST6, BCL2L11, SMC1A, XBP1

Column: ppat.1013402.s007.xlsx-5-8_BM-PC_Plasma_cell-Gene
Genes (54): EAF2, DERL3, SEH1L, PARM1, TSPAN13, PMEPA1, ITGA6, XBP1, LMAN1, SPATS2L, FCGR2B, EPDR1, MZB1, ISG20, SELENOM, PRSS27, SPATS2, PIM1, HSPA5, KCNN2, PRDM1, NUCB2, FKBP11, RRBP1, SEC11C, TXNDC5, MAN1A1, CTSH, JCHAIN, HSP90B1, TMEM154, ELL2, PDIA6, ZBP1, POU2AF1, TNFRSF17, PRDX4, CLEC2D, MT1B, CSF2RB, GOLGB1, BST2, TEX9, SDF2L1, GLCCI1, CHCHD10, GLO1, RALGPS2, PCMTD1, IRF4, IGLL1, TNFRSF13B, MANF, CST6

Column: ppat.1013402.s007.xlsx-5-9_BM-MΦ-Gene
Genes (87): CD86, SLC11A1, CD36, PLD3, BPI, HEBP1, CTSZ, GUSB, IL18, FBP1, PPT1, FABP5, ABI3, TYROBP, CD68, GPBAR1, FTH1, SAMHD1, CPVL, GLUL, SAT1, IFNGR2, CTSD, TXNIP, FCGRT, NRP2, HMOX1, ACSF2, BLVRA, SLC40A1, CST3, MAN1A1, SPATS2L, MYO9A, FCGR3B, SPIC, NPL, PPARG, CD14, RGS2, HEXB, GNPDA2, CD82, ITGB5, HSPB1, CTSA, CD163, PDK4, EPB41L3, APOC1, NPC2, HLA-DQA1, TPP1, CD5L, VCAM1, AQP7, SLAMF9, APOE, BLVRB, QPRT, AIF1, SLC7A8, FCGR1A, PLA2R1, CFP, C4BPA, CD300H, LGMN, FCER1G, SELENOP, ITM2C, ID2, PSAP, CTSS, FABP2, LRP1, C4BPB, CD63, ADA2, C1QB, C1QC, CD81, CCL8, LY86, S100A6, LRRC25, SLC3A2

Column: ppat.1013402.s007.xlsx-5-10_BM-MP1_Myeloid_P1-Gene
Genes (86): SAMHD1, SAMD9L, BPI, FLNA, CLDN1, PYCARD, HSPA1B, SNX10, CD14, VMP1, FCN1, STING1, S100A6, THBS1, ADA2, RGS2, CST3, LYZ, TNFSF13, CD74, CCL23, FOS, ID2, FGR, ZFP36L2, FGL2, IFI30, ATP1B1, CXCL14, HLA-DQA1, RARA, LY86, PTPRC, TPM4, SMPDL3A, ITGA4, MYOF, IL1B, LMO2, UPP1, ZFP36, NCF2, FCER1G, EMP3, IGSF6, SERPINA1, RGS1, CAPG, VIM, CD86, EPSTI1, HSPB1, SPP1, TLR8, F5, PLEKHO1, FCGR3B, SGMS1, DUSP1, IFNGR2, CPVL, TMEM150B, PLD3, SERPINB10, VCAN, CTSS, AHNAK, APOBEC3G, NLRP3, AP1S2, CLEC4D, SAT1, S100A4, AIF1, RNASE6, VWA5A, HLA-DMB, LGALS1, TIMP2, TYROBP, CCDC88A, ANXA1, MGST1, PLBD1, JUN, HMOX1

Column: ppat.1013402.s007.xlsx-5-11_BM-MP2_Myeloid_P2-Gene
Genes (88): F13A1, NUCKS1, SIVA1, RETN, SPC24, CENPE, RAD21, LYZ, CENPF, HSP90B1, STMN1, VIM, ANXA1, PYCARD, HMGB1, ZFP36L2, TMPO, HSP90AB1, LMNB1, MYOF, PRDX5, AURKB, CCDC88A, DNMT1, THBS1, DPYSL2, GTSE1, S100A4, HSPH1, SERPINB10, FCN1, HSPA1B, DLGAP5, MT1G, MT1B, MIF, HSPB1, NPM1, NME1, MGST1, ATP1B1, H2AC25, AP1S2, SMC4, MKI67, SMC2, KIF15, IRF8, KIF11, BIRC5, VCAN, DEK, RASSF9, RBP7, HSP90AA1, CPVL, THY1, TIMP2, AHNAK, SMC1A, LMO2, CCR2, HMGB2, TOP2A, FLNA, YBX3, CCL23, UBE2S, ITGA4, EMP3, KLF4, PLBD1, RPS23, RPS12, TUBB4B, C1QBP, ASPM, IFI30, CLSPN, TPM4, TNFSF13, RPLP1, NME2, RPS20, MCM3, LGALS1, S100A6, VMP1

Column: ppat.1013402.s007.xlsx-5-12_BM-GMP-Gene
Genes (84): NUCB2, MCM3, SIVA1, YBX3, MYB, C1QBP, HSP90AA1, HSP90B1, ELANE, SERPINB10, ANXA3, NQO2, SEC11C, CD63, CCL23, CALR, TNFSF13, RPS7, MPO, ATP8A1, SPC24, RBP7, DNMT1, LMAN1, NPM1, MANF, SUCNR1, RGS10, RPS20, BPI, APOC1, THY1, CSTB, HSPA1B, MIF, FKBP11, SOD1, RGCC, SLC43A3, DMXL2, PDIA6, GP9, TMEM229A, RPS12, BIRC5, PRDX5, CTSD, CTSG, NME1, ALAS1, RPLP1, CDK1, H2AC25, NME2, IGFLR1, RPS23, CEBPE, FOLR2, PRSS27, CLEC11A, PTTG1, MS4A3, EMP3, NT5E, SERPINB1, PTGES, HSPA5, RRM2, SDF2L1, CA1, HMGB1, CPNE3, GUSB, MYC, FABP5, HSP90AB1, TCIRG1, ADGRG3, ABCC5, CST7, MT1B, TUBA4A, STOML2, MT1G

Column: ppat.1013402.s007.xlsx-6-1_PBMC-CD4_T_CD4_T_cell-Gene
Genes (84): CAMK4, LTB, CD3D, ETS1, RPS15A, PSEN1, FKBP5, SKAP1, CDC25B, PIM1, STAT4, RPL21, RPS7, BLTP1, RPL13A, THEMIS, AHNAK, RPS4X, FAM107B, INPP4B, TNFRSF18, EPB41, CISH, RPS18, PHTF2, IL7R, CD6, ITGB1, TRAT1, RPS20, PMEPA1, CD247, CCR7, ATP1B1, PIK3R1, RPS11, SEH1L, SH2D1A, RPL22L1, TNIK, RGS1, TMEM171, ZFP36L2, SCML4, ZAP70, EMP3, CTSW, RPLP1, FYB1, CD2, SMCHD1, GATA3, CADPS2, RPS19, TIAM1, CD5, S1PR1, PTPRCAP, RCAN3, PVRIG, CD3G, SPOCK2, RPS8, SSX2IP, DAPL1, RPS23, RPL34, TNFSF8, LGALS1, RGCC, CLPS, PRKCQ, RPS27A, CD4, GRAP2, CD3E, GBP6, RPL35A, LEF1, SAMHD1, CD40LG, RGS10, RPS12, BST2

Column: ppat.1013402.s007.xlsx-6-2_PBMC-CD8_T_CD8_T_cell-Gene
Genes (77): RPS4X, RPL34, RPS20, ZAP70, CDC25B, CD3D, CD2, RPS8, IL7R, CCR7, GZMB, KLRD1, STAT4, CCL5, GZMH, CD8A, RPL13A, BST2, SCML4, PIK3R1, RPS15A, CHCT1, RPL22L1, CCL4, ZFP36L2, DAPL1, CD5, RPL35A, TRAT1, CD8B, SKAP1, GATA3, SYTL3, RPL21, RPS7, RPS12, KLRK1, CD96, RPS23, LGALS1, RPS18, PDE3B, PRKCH, SPOCK2, HSP90AB1, NKG7, CD27, LTB, SEH1L, LEF1, TNIK, RPS27A, RPL28, RPLP1, FAM107B, PVRIG, CD247, RGS10, TOX, TNFSF8, EPB41, PTPRCAP, GRAP2, EMP3, FYB1, CISH, THEMIS, ETS1, SH2D1A, RPS19, CD3G, IL2RB, CD3E, ATP1B1, RPS11, CTSW, GZMA

Column: ppat.1013402.s007.xlsx-6-3_PBMC-NKT-Gene
Genes (95): EPDR1, THEMIS, TRAT1, EMP3, ID2, DOK2, SYNE1, TUBB4A, SERPINB9, FAAH, S100A10, ADGRG1, ATP8A1, TARM1, EFHC2, NCR3, OPTN, PCOLCE2, BST2, CD9, UBASH3B, PIK3R1, MYBPHL, KLC3, CD7, TXK, CD81, LAIR1, KLRG1, PRF1, STAT4, GZMA, PLD3, CD27, SH2D1A, MIF, STMN1, ACTG1, AHNAK, PLAAT3, PLEK, PVRIG, MFGE8, ALOX5AP, USP10, GZMH, NKG7, PRKX, CRISPLD2, EFHD2, GNLY, PSTPIP2, PTGER4, KLRD1, RAVER1, GZMB, CTSD, SEH1L, SDF2L1, FBXW7, SYTL3, TIMP1, HBD, IFITM3, ARHGEF3, CHCT1, RALGAPA2, YBX3, ITGAL, SPP1, KLRK1, DAPL1, BHLHE40, CD2, RPS8, PRKCH, S100A6, SYTL2, LGALS1, IL18, ITGB1, TBX21, SKAP1, MTSS1, IL2RB, LIMS1, ZAP70, MATK, SYCE2, FCER1G, PLIN2, ATP6V1G3, FCGR3B, CD96, ITGB2

Column: ppat.1013402.s007.xlsx-6-4_PBMC-B-Gene
Genes (84): RPL35A, WDFY4, RPL28, FTH1, NIBAN3, MIF, RPS18, FAM3B, MS4A1, BTLA, CD69, RPS19, ULK2, H2AC25, HLA-DRA, BANK1, HVCN1, PLEKHA2, TNFRSF21, CHCHD10, CD38, RPS11, FCRL5, MEF2C, VPREB3, SLC4A7, RPL21, IFITM3, CD79A, TCF4, HLA-DOB, ADAM9, HLA-DOA, RALGPS2, RPL34, SYVN1, SPTBN1, EPCAM, SLAMF9, TEX9, ID3, TCF3, PTPRCAP, IKZF3, BEND5, SMCHD1, RESF1, BCAS4, RPS15A, BCL11A, CD22, POU2AF1, FCRL1, RPS27A, NDC80, CD79B, CD200, RPS4X, CD40, PLAC8, HLA-DMB, ITPR2, HSP90AB1, SMC6, FUCA1, CD74, MX1, RPS8, IRF8, AP1B1, CTSH, SWAP70, RPS12, FCMR, RPS20, ATM, FBP1, CCDC50, MIS18BP1, RPS23, RPS7, FCRLA, BLNK, CD19

Column: ppat.1013402.s007.xlsx-6-5_PBMC-MB1_Memory_B1-Gene
Genes (88): AP1B1, RPL35A, HLA-DOB, MS4A1, PECAM1, SWAP70, INKA1, IGLL1, FTH1, TLR3, BLK, RPS4X, RPS18, SH2D3C, SORBS3, SMCHD1, EHBP1, ADAM9, SLC4A7, PLBD1, PTPRCAP, RPS8, SEH1L, PAX5, BANK1, WDFY4, SYK, CD19, BCAS4, TCF4, ZEB2, RPS17, SYVN1, RALGPS2, AICDA, NDC80, POU2F2, BLNK, RUBCNL, MIS18BP1, SDC4, FAM107B, MEF2C, TCF3, ATP6V1G3, RPS27A, CD79A, RPS20, HLA-DRA, SLAMF9, RPL34, FCRLA, STK38, CD40, RPS15A, NXPH3, IRF8, TBX21, IKZF3, P2RY10, STX7, CD81, CCDC50, PLAC8, BTLA, CD74, RPS23, HLA-DMB, CD22, FUCA1, RPS7, CXCR4, RPS12, RPL35, FCGR2B, SPTBN1, ATP8A1, STMN1, HHEX, FCRL5, RASGRP3, PRKCE, ALCAM, PLEKHA2, ATM, SMC6, C1orf54, CD79B

Column: ppat.1013402.s007.xlsx-6-6_PBMC-PB1_Plasmablast1-Gene
Genes (86): SDF2L1, MIF, NCAPG, C12orf75, UHRF1, LAP3, LMAN1, DERL3, H4C6, MZB1, SMC4, KIF11, ELL2, CDC25B, RPS18, RPS20, CLSPN, EAF2, H2AC25, DLGAP5, RPS12, IRF4, EPCAM, PNP, RPLP1, MCM3, BIRC5, KIF22, KIF20B, SPC24, SPATS2, TCF4, TEX9, RPL22L1, TOP2A, DCK, HMGB2, TUBA4A, RPS11, HSPA5, CDC20, RRBP1, POU2AF1, HSP90AB1, ASPM, MANF, MT1B, CCDC34, STMN1, TXN, TNFRSF13B, VIM, GLCCI1, CD70, LMNB1, MT1G, ISG20, FKBP11, ATAD5, SEC11C, BRCA2, CENPW, CENPE, CHCHD10, CENPF, RPS27A, STOML2, OIP5, PRDM1, CTSH, SPTBN1, CKAP2, TXNDC5, FCGR2B, PPA1, HSP90B1, RPL28, RRM2, TPM4, BEND5, IFITM3, ACTG1, MKI67, KIF15, AURKB, BCL2L11

Column: ppat.1013402.s007.xlsx-6-7_PBMC-PC_Plasma_cell-Gene
Genes (84): TXNDC5, ISG20, ZBP1, RHBDF2, TEX9, PNP, SPTBN1, LIMS1, HSP90AB1, IRF4, SEH1L, EPCAM, BCL2L11, TPM4, SMC4, RPS11, GADD45B, MANF, CHCHD10, SPATS2L, PLXNC1, ALCAM, MIS18BP1, ZNF827, LMAN1, BLNK, FCMR, CST7, RPL22L1, MZB1, ITGB1, FCGR2B, CD70, ELL2, TNFRSF13B, H2AC25, MEF2C, SEC11C, ITGA6, CTSH, FKBP11, RPL28, ABCA5, FAS, CTSD, MT1G, DAAM1, TCF3, IFI30, CD81, MT1B, EAF2, RPS12, PCOLCE2, MIF, PRDM1, RRBP1, PTPRCAP, POU2AF1, DERL3, RPS20, RPLP1, HSPA5, VIM, RALGPS2, CLPS, SYVN1, DUSP5, KIF20B, TCF4, CD79A, SDF2L1, GOLGB1, ITGA4, SPATS2, IFITM3, SYTL2, RGCC, BEND5, GLCCI1, HSP90B1, PCMTD1, BLK, TRIB2

Column: ppat.1013402.s007.xlsx-6-8_PBMC-CM_Classical_M-Gene
Genes (93): SAT1, FCGR1A, RGS2, ACSL3, MARCHF2, ISG15, TYROBP, TXN, TREM1, SAMD9L, CSF2RB, SNX10, TRANK1, UPP1, RNASE6, PREX1, OAS1, CD14, NFKBIZ, PRDX5, APOBEC3H, NFAM1, VASP, BST1, RARA, BASP1, IL1B, PLK1, R3HDM4, ACOD1, BTG2, CCL14, CHMP4B, FOLR2, CYB5R4, LST1, CDKN1A, DUSP1, IGSF6, SERPINA1, XPO6, FANCD2, EHD1, TSC22D3, PRKAG2, RSAD2, LGALS3, RGS18, GMFG, CTSS, GADD45A, BCL6, PTGS2, SEC14L1, TXNIP, SOD2, RASSF5, CYBA, IL18R1, STK17B, HMGB2, NFKBIA, SGK1, GPCPD1, CSF3R, NUDT4, ZFP36, FGR, SERPINE2, CST3, CLU, PYGM, ADGRE3, SPI1, LCP1, SORL1, IFNGR2, CCPG1, NOTCH2, HP, CLEC5A, FAS, STEAP4, MYL9, JAML, EFHD2, F9, ITM2B, OAS3, LRRK2, IFIT2, FTH1, TMEM154

Column: ppat.1013402.s007.xlsx-6-9_PBMC-IM_Intermediate_M-Gene
Genes (87): LY86, CYBA, RETN, AHNAK, ATP6AP1, MGST1, CD81, IL18, FCER1G, CLEC4D, FCN1, RNASE6, CXCL14, PKM, APOBEC3G, CTSS, CST3, CCDC88A, SERPINA1, SMPDL3A, EPSTI1, SERPINB10, CPVL, AGPAT4, FABP5, FGL2, PECAM1, S100A6, VMP1, ALAS1, HEXB, LYZ, AP1S2, DUSP1, CCL23, PRDX5, FLNA, ALDOA, TYROBP, VCAN, FGR, SPP1, CD86, HSPB1, FCGR3B, PLD3, MAL, PLBD1, PSAP, ID2, CD36, AP2A2, BPI, LRP1, CD14, THBS1, ITGB2, F13A1, CD44, SPI1, ENO1, AIF1, NCF2, GPX1, TMEM150B, HMOX1, STING1, TIMP2, SAMHD1, PYCARD, TKT, IGSF6, LMO2, ANXA1, TLR8, CCL8, IL1B, RGS2, TNFSF13, VIM, S100P, SGMS1, F5, UPP1, ITGAM, S100A4, FOS
